Paper: PMC5969365
Source: Rummagene, which extracts columns of genes from supplementary tables. Genes are given as human symbols even where the study used another organism, and not in the table's order.

Column: oemed-2017-104787.nxml--Unnamed_4
Caption: to NKAIN3 was significantly higher methylated on pesticide exposure in women compared with men (**table 4**)  Genome-wide significant interactions between pesticide exposure and gender, current-smoking or airway obstruction on DNA methylation levelsGeneNKAIN3VTRNA2-1ELP4TNFAIP8L1ALLCCTD-2555A7.2LRRC3BRP11-1008C21.2
Genes (5): LRRC3B, TIPE1, ELP4, NKAIN3, ALLC

Column: oemed-2017-104787.nxml--Annotated
Genes (5): RAB19, ATP5MC3, MYT1L, HMX2, RYR1

Column: oemed-2017-104787.nxml--Ensembl_ID; oemed-2017-104787.nxml--Gene
Genes (12): BUB3, HLA-B, CUZD1, SPRED1, TCF19, BRAF, RYR1, DDR1, PXDN, CAPN12, RAB19, ATP5MC3
